Paper: PMC11370482 (part 2 of 10)
Gene lists read by software from the paper's tables and supplementary files (Rummagene). Names were converted to human gene symbols, whatever the organism studied; row order is not kept.

Column: media-2.xlsx-chol-JF570_FP-Gene
Genes (2381): A2M, AAAS, AAMP, AAR2, AARS1, AARS2, AASS, AATF, ABCB10, ABCE1, ABHD10, ABHD11, ABT1, ACAA1, ACAA2, ACACA, ACAD11, ACAD9, ACADM, ACADSB, ACADVL, ACAT1, ACAT2, ACIN1, ACLY, ACO2, ACOT13, ACOT2, ACOT7, ACOT8, ACOT9, ACOX1, ACP2, ACP6, ACSF2, ACSL1, ACSL3, ACSL4, ACSS1, ACTB, ACTBL2, ACTC1, ACTG1, ACTL6A, ACTL7B, ACTN1, ACTN4, ACTR1A, ACTR3, ADAM10, ADAMTS1, ADAR, ADD1, ADD3, ADGRL2, ADNP, ADPGK, AFDN, AFG3L2, AGA, AGK, AGPS, AGTRAP, AHCTF1, AHCY, AHCYL1, AHDC1, AHNAK, AHSA1, AIFM1, AIMP2, AK2, AK3, AK4, AKAP1, AKAP12, AKAP17A, AKAP8, AKR1B1, AKR7A2, ALB, ALCAM, ALDH18A1, ALDH1B1, ALDH2, ALDH3A2, ALDH5A1, ALDH6A1, ALDH7A1, ALDOA, ALDOC, AMOT, ANAPC1, ANAPC7, ANK3, ANP32A, ANP32B, ANP32E, ANXA2, ANXA5, ANXA6, AP1B1, AP2A1, AP2A2, AP2B1, AP2M1, AP2S1, AP3S1, APEH, APEX1, API5, APMAP, APOO, APOOL, APP, APRT, AQR, ARCN1, ARF3, ARF4, ARF5, ARF6, ARG1, ARG2, ARHGDIA, ARHGEF2, ARID1A, ARID1B, ARID2, ARL6IP1, ARL6IP5, ARL8A, ARL8B, ARMC1, ARMC10, ARPC1A, ARPC2, ARPC3, ARPC4, ARSA, ARSB, ART4, ASAH1, ASH2L, ASNS, ASPH, ATAD1, ATAD2, ATAD3A, ATAD3B, ATIC, ATL2, ATL3, ATP1A1, ATP1A3, ATP1B1, ATP1B3, ATP2A2, ATP2B1, ATP5F1A, ATP5F1B, ATP5F1C, ATP5F1E, ATP5IF1, ATP5MF, ATP5MG, ATP5PB, ATP5PD, ATP5PO, ATP6AP1, ATP6AP2, ATP6V0A1, ATP6V0D1, ATP6V1A, ATP6V1B2, ATP6V1C1, ATP6V1E1, ATP6V1H, ATPAF1, ATRAID, ATRN, ATRX, ATXN10, AURKB, B2M, B3GLCT, BABAM2, BAG2, BAG6, BAK1, BANF1, BAX, BAZ1A, BAZ1B, BAZ2A, BCAM, BCAP31, BCAS2, BCAT2, BCCIP, BCKDHB, BCKDK, BCL2L1, BCL2L12, BCL2L13, BCLAF1, BCS1L, BLM, BLMH, BMI1, BMS1, BNIP1, BOP1, BPHL, BPNT2, BPTF, BRD4, BRI3BP, BRIX1, BSG, BTD, BTN2A1, BUB3, BUD23, BUD31, BYSL, BZW1, C1QBP, C1orf35, C8orf82, CA2, CABP7, CACNG6, CACTIN, CACYBP, CAD, CADM1, CADM4, CALR, CALU, CAMTA2, CAND1, CANX, CAP1, CAPRIN1, CAPZA1, CAPZB, CARM1, CASK, CAT, CBX1, CBX3, CBX5, CCAR1, CCAR2, CCDC134, CCDC137, CCDC47, CCDC51, CCDC71L, CCDC86, CCNB1, CCT2, CCT3, CCT4, CCT5, CCT6A, CCT7, CCT8, CD109, CD151, CD276, CD320, CD46, CD47, CD55, CD59, CD63, CD81, CD9, CD99, CDC123, CDC37, CDC40, CDC42, CDC50A, CDC5L, CDC73, CDCA7, CDCA8, CDH2, CDIPT, CDK1, CDK11B, CDK12, CDK2AP1, CDK5RAP1, CDK5RAP3, CDK7, CDKN2A, CDO1, CDS2, CEBPZ, CELF1, CELF2, CELSR2, CENPA, CENPV, CERS2, CFAP20, CFAP69, CFL1, CHAF1A, CHAF1B, CHAMP1, CHCHD3, CHCHD6, CHD3, CHD4, CHDH, CHERP, CHID1, CHORDC1, CHP1, CHRAC1, CHTOP, CISD2, CKAP4, CKAP5, CKB, CKMT1A, CLIC1, CLK2, CLN3, CLNS1A, CLPB, CLPP, CLPTM1, CLPTM1L, CLPX, CLTC, CMAS, CMSS1, CMTM7, CNBP, CNP, CNPY2, CNPY3, CNTN1, COA3, COA7, COIL, COL4A2, COL6A1, COLGALT1, COMT, COMTD1, COPA, COPB1, COPB2, COPG1, COPG2, COPS3, COPS4, COQ6, COQ8A, COQ8B, CORO1C, COX15, COX4I1, COX5A, COX5B, COX6C, COX7C, COXFA4, CPD, CPNE1, CPNE3, CPOX, CPSF1, CPSF2, CPSF3, CPSF4, CPSF6, CPSF7, CPT2, CPVL, CREG1, CRELD2, CRNKL1, CROCC, CROT, CRTAP, CRYZ, CS, CSDE1, CSE1L, CSNK2A1, CSNK2A2, CSNK2B, CSTF1, CSTF2, CSTF3, CTBP2, CTCF, CTDSPL2, CTNNA1, CTNNA2, CTNNB1, CTNNBL1, CTNND1, CTPS1, CTR9, CTSA, CTSB, CTSC, CTSD, CTSH, CTSZ, CTTN, CUL2, CUL4B, CUX1, CWC22, CXADR, CYB5A, CYB5R1, CYB5R3, CYC1, CYCS, CYRIB, DACH2, DAD1, DAG1, DAP3, DARS1, DARS2, DAZAP1, DBN1, DBT, DCTN1, DCTN2, DCXR, DDB1, DDOST, DDRGK1, DDTL, DDX1, DDX10, DDX17, DDX18, DDX20, DDX21, DDX23, DDX24, DDX27, DDX31, DDX39A, DDX39B, DDX3X, DDX41, DDX42, DDX46, DDX47, DDX5, DDX50, DDX51, DDX52, DDX54, DDX56, DECR1, DEGS1, DEK, DERL1, DHCR24, DHCR7, DHDDS, DHODH, DHRS4, DHRS7, DHX15, DHX30, DHX36, DHX37, DHX8, DHX9, DIABLO, DIDO1, DIMT1, DIRAS2, DIS3, DKC1, DLAT, DLD, DLG1, DLST, DMAC2L, DMAP1, DNAJA1, DNAJA2, DNAJA3, DNAJB11, DNAJB4, DNAJC10, DNAJC11, DNAJC13, DNAJC19, DNAJC3, DNAJC5, DNASE2, DNM1L, DNMT1, DNTTIP2, DOLPP1, DPAGT1, DPF2, DPM1, DPM3, DRAP1, DRG1, DSC2, DSC3, DSG1, DSG2, DSP, DTYMK, DYNC1H1, DYNC1LI1, DYNLL1, EBNA1BP2, EBP, ECE1, ECH1, ECHS1, ECI1, ECI2, ECSIT, EDC4, EDEM3, EEA1, EED, EEF1A1, EEF1A2, EEF1B2, EEF1D, EEF1E1, EEF1G, EEF2, EFNB1, EFTUD2, EHBP1, EHMT2, EI24, EIF1AY, EIF2A, EIF2AK2, EIF2B2, EIF2S1, EIF2S2, EIF2S3, EIF3A, EIF3B, EIF3CL, EIF3D, EIF3E, EIF3G, EIF3H, EIF3L, EIF3M, EIF4A1, EIF4A3, EIF4B, EIF4E, EIF4G1, EIF5, EIF5A, EIF5B, EIF6, ELAC2, ELAVL1, ELOC, ELOVL1, ELOVL4, ELOVL5, ELP1, EMC1, EMC10, EMC2, EMC6, EMC7, EMC8, EMD, EMG1, ENDOG, ENO1, ENO3, ENPEP, ENPP1, ENPP4, ENTR1, ENY2, EPB41, EPB41L2, EPB41L3, EPHA2, EPHX1, EPRS1, EPS15L1, ERAL1, ERAP1, ERBIN, ERGIC1, ERGIC3, ERH, ERLEC1, ERLIN2, ERMP1, ERO1A, ERO1B, ERP29, ERP44, ESD, ESF1, ESYT1, ETF1, ETFA, ETFB, ETFDH, ETHE1, EWSR1, EXOC8, EXOSC1, EXOSC10, EXOSC2, EXOSC3, EXOSC4, EXOSC5, EXOSC6, EXOSC7, EXOSC8, EXOSC9, EZH2, EZR, FAF2, FAHD1, FAHD2B, FAM114A2, FAM162A, FARSB, FASN, FASTKD2, FASTKD4, FASTKD5, FBL, FBN2, FCF1, FDFT1, FDPS, FDX1, FDXR, FECH, FEM1B, FEN1, FGFBP3, FH, FHL1, FIP1L1, FKBP10, FKBP14, FKBP2, FKBP3, FKBP4, FKBP7, FKBP8, FKBP9, FLAD1, FLG2, FLNA, FLNB, FLOT1, FLOT2, FMC1, FMR1, FOXK2, FOXRED1, FOXRED2, FREM2, FRG1, FSCN1, FSTL1, FTH1, FTL, FTO, FTSJ1, FTSJ3, FUBP1, FUBP3, FUCA1, FUCA2, FUNDC2, FUS, FXN, FXR1, FYTTD1, G3BP1, G3BP2, G6PD, GAA, GADD45GIP1, GANAB, GAPDH, GAPDHS, GAR1, GART, GATAD2A, GBA1, GCDH, GCN1, GCSH, GDE1, GDI2, GDPD1, GEMIN4, GFM1, GFM2, GGH, GGT7, GHITM, GIPC1, GK, GLA, GLB1, GLDC, GLE1, GLG1, GLMP, GLO1, GLS, GLUD1, GLYR1, GM2A, GMPS, GNA13, GNA14, GNAI1, GNAI2, GNAI3, GNAQ, GNAS, GNB1, GNB2, GNB4, GNG12, GNG5, GNL2, GNL3, GNL3L, GNPAT, GNS, GOLGA2, GOLGA3, GOLGA5, GOLGB1, GOLIM4, GOLT1B, GORASP2, GOSR1, GOT1, GOT2, GPD2, GPHRA, GPI, GRHPR, GRK6, GRN, GRPEL1, GRPEL2, GRSF1, GRWD1, GSPT1, GSR, GSTK1, GSTO1, GSTP1, GTF2H1, GTF2H3, GTF2I, GTF3C1, GTF3C2, GTF3C3, GTF3C4, GTF3C5, GTPBP3, GTPBP4, GUF1, GUSB, GXYLT1, H1-0, H1-1, H1-10, H1-2, H1-3, H1-4, H1-6, H2AC11, H2AC21, H2AC4, H2AC7, H2AX, H2AZ1, H2BC11, H2BC12, H2BC18, H2BC26, H2BC5, H3-3A, H3C1, H3C15, H4C1, H6PD, HACD2, HACD3, HACL1, HADH, HADHA, HADHB, HARS1, HASPIN, HAT1, HAX1, HCCS, HCFC1, HDAC1, HDAC2, HDHD3, HDHD5, HDLBP, HEATR1, HECTD1, HEXA, HEXB, HIBADH, HIBCH, HIGD2A, HINT2, HINT3, HK1, HK2, HLA-A, HLA-B, HLA-C, HM13, HMBS, HMG20A, HMGA1, HMGB1, HMGCL, HMGN1, HMGN2, HMGXB4, HMOX2, HNRNPA0, HNRNPA1, HNRNPA2B1, HNRNPA3, HNRNPAB, HNRNPC, HNRNPD, HNRNPDL, HNRNPF, HNRNPH1, HNRNPH2, HNRNPH3, HNRNPK, HNRNPL, HNRNPLL, HNRNPM, HNRNPR, HNRNPU, HNRNPUL1, HNRNPUL2, HOXA10, HP1BP3, HPRT1, HRAS, HRNR, HSD17B10, HSD17B11, HSD17B12, HSD17B4, HSDL2, HSP90AA1, HSP90AB1, HSP90B1, HSPA13, HSPA1A, HSPA1L, HSPA4, HSPA4L, HSPA5, HSPA8, HSPA9, HSPD1, HSPE1, HSPH1, HTATIP2, HTRA2, HYOU1, IARS1, IARS2, IBA57, IDE, IDH2, IDH3A, IDH3B, IDH3G, IDI1, IGF1R, IGF2BP1, IGF2BP2, IGF2BP3, IGF2R, IGSF3, IK, IKBIP, IL17RA, IL5, IL6ST, ILF2, ILF3, IMMT, IMP3, IMP4, IMPDH2, INA, INCENP, INTS14, INTS2, INTS3, INTS4, INTS5, IPO4, IPO5, IPO7, IQGAP1, IRS4, ISG20L2, ISOC1, ISOC2, ITGA1, ITGA2, ITGA5, ITGA6, ITGAV, ITGB1, ITGB5, ITM2B, IWS1, JAGN1, JAM3, JPH4, JUN, JUP, KARS1, KAT7, KATNAL2, KCNAB3, KDM1A, KDM1B, KDM2A, KHDRBS1, KHSRP, KIAA0319L, KIF14, KIF22, KIF23, KIF2A, KIF5B, KMT2A, KNOP1, KPNA1, KPNA2, KPNA3, KPNA4, KPNA6, KPNB1, KPRP, KRR1, KRT1, KRT10, KRT16, KRT2, KRT27, KRT5, KRT6C, KRT74, KRT9, KTN1, KYAT3, L2HGDH, LACTB2, LAMB1, LAMB2, LAMC1, LAMP1, LAMP2, LAMTOR1, LAP3, LARP1, LARP4, LARP7, LARS1, LARS2, LAS1L, LBR, LDHA, LDHB, LDLR, LEMD2, LETM1, LGALS3BP, LGMN, LIG3, LIMA1, LIN7C, LIPA, LLPH, LMAN1, LMAN2, LMBRD1, LMNA, LMNB1, LMNB2, LNPK, LOC102724594, LONP1, LONP2, LPCAT1, LRP1, LRPAP1, LRPPRC, LRRC1, LRRC40, LRRC59, LSG1, LSM4, LSS, LTA4H, LUC7L2, LUC7L3, LYAR, LYPLA1, LYRM7, M6PR, MACROD1, MACROH2A1, MACROH2A2, MAGOH, MAIP1, MAK16, MAN1A1, MAN2A1, MAN2B1, MAN2B2, MANBAL, MARCKS, MARCKSL1, MAT2A, MAT2B, MATR3, MAZ, MBD1, MBD3, MBLAC2, MBOAT2, MBOAT7, MCAM, MCAT, MCCC1, MCCC2, MCM2, MCM3, MCM4, MCM5, MCM6, MCM7, MDC1, MDH1, MDH2, MDN1, ME2, MEAK7, MED24, MELTF, METAP1, MFAP1, MFF, MFGE8, MFN1, MFN2, MGME1, MGST2, MGST3, MIA3, MICU2, MIEF1, MIF, MINPP1, MIPEP, MKI67, MLEC, MMAB, MMGT1, MMUT, MOB4, MOGS, MORF4L1, MOV10, MOXD1, MPC1, MPC2, MPDU1, MPG, MPHOSPH10, MPHOSPH8, MPP1, MPP2, MPP7, MPRIP, MPST, MPV17, MPZL1, MRC2, MRE11, MRGBP, MRM3, MRPL1, MRPL10, MRPL11, MRPL12, MRPL13, MRPL14, MRPL15, MRPL16, MRPL17, MRPL18, MRPL19, MRPL2, MRPL20, MRPL21, MRPL22, MRPL23, MRPL24, MRPL27, MRPL28, MRPL3, MRPL33, MRPL35, MRPL37, MRPL38, MRPL39, MRPL4, MRPL41, MRPL43, MRPL44, MRPL45, MRPL46, MRPL47, MRPL48, MRPL49, MRPL50, MRPL51, MRPL53, MRPL58, MRPL9, MRPS10, MRPS11, MRPS12, MRPS14, MRPS15, MRPS16, MRPS17, MRPS18A, MRPS2, MRPS21, MRPS22, MRPS23, MRPS24, MRPS26, MRPS27, MRPS28, MRPS30, MRPS31, MRPS34, MRPS35, MRPS5, MRPS6, MRPS7, MRPS9, MRRF, MRTO4, MSH2, MSH6, MSI1, MSN, MTA1, MTA2, MTCH1, MTCH2, MTDH, MTF2, MTG1, MTHFD1, MTHFD1L, MTHFD2, MTIF2, MTPAP, MTREX, MTX1, MTX2, MYBBP1A, MYDGF, MYEF2, MYH10, MYH9, MYL6, MYO1B, MYO1C, MYO6, NAA40, NADK2, NAGA, NAGLU, NAP1L1, NAP1L4, NAPA, NAPG, NARS1, NARS2, NAT10, NAXE, NBAS, NBN, NCAM1, NCAPG, NCAPH, NCBP1, NCBP3, NCLN, NCOA5, NCR3LG1, NCSTN, NDRG3, NDUFA10, NDUFA13, NDUFA2, NDUFA5, NDUFA7, NDUFA8, NDUFA9, NDUFAB1, NDUFAF1, NDUFAF2, NDUFAF3, NDUFAF4, NDUFB10, NDUFB11, NDUFB4, NDUFB5, NDUFB6, NDUFB7, NDUFB8, NDUFB9, NDUFC2, NDUFS1, NDUFS2, NDUFS3, NDUFS6, NDUFS7, NDUFS8, NDUFV1, NDUFV2, NECTIN2, NEFM, NENF, NEO1, NEU1, NFS1, NGDN, NHERF2, NHP2, NID1, NIFK, NIP7, NIPBL, NIPSNAP1, NIPSNAP2, NIPSNAP3A, NISCH, NIT1, NKAP, NKRF, NLN, NME1, NME2, NME3, NNT, NOC2L, NOC3L, NOC4L, NOL10, NOL11, NOL6, NOL7, NOL8, NOL9, NOLC1, NOM1, NOMO1, NOMO2, NONO, NOP10, NOP14, NOP16, NOP2, NOP53, NOP56, NOP58, NOP9, NOTCH1, NOTCH2, NPC1, NPC2, NPEPPS, NPLOC4, NPM1, NPM3, NPTN, NR2F1, NRAS, NRCAM, NSA2, NSD2, NSD3, NSDHL, NSF, NSUN2, NT5C3A, NT5DC2, NT5DC3, NTHL1, NTMT1, NTPCR, NUBPL, NUCB1, NUCB2, NUCLEOLIN, NUDC, NUDT19, NUDT21, NUMA1, NUMB, NUP107, NUP133, NUP153, NUP155, NUP160, NUP188, NUP205, NUP210, NUP214, NUP35, NUP37, NUP43, NUP50, NUP54, NUP58, NUP62, NUP85, NUP88, NUP93, NUP98, NVL, NXF1, NXT2, NYNRIN, OAT, OCIAD1, ODR4, OGDH, OGFOD3, OGT, OLA1, OPA1, ORC3, ORMDL3, OS9, OSBP, OSBPL11, OSBPL9, OSTC, OTUB1, OXCT1, P3H1, P3H3, P3H4, P4HA1, P4HA2, P4HB, PA2G4, PABPC1, PABPC4, PABPN1, PAF1, PAFAH1B3, PAICS, PAK1IP1, PALLD, PAM16, PAPSS1, PARN, PARP1, PATJ, PAXBP1, PAXIP1, PBRM1, PC, PCBP1, PCBP2, PCBP3, PCCA, PCDH7, PCDH9, PCID2, PCK2, PCNA, PCYOX1, PCYOX1L, PDCD11, PDCD2L, PDCD6IP, PDE12, PDHA1, PDHB, PDHX, PDIA3, PDIA4, PDIA5, PDIA6, PDK3, PDPR, PDS5A, PDS5B, PDXK, PEBP1, PEPD, PES1, PEX14, PFAS, PFN1, PGAM1, PGAM5, PGD, PGK1, PGM2, PGRMC1, PGRMC2, PHB1, PHB2, PHF14, PHF2, PHF3, PHF5A, PHF6, PHGDH, PHIP, PHRF1, PI4K2A, PI4KA, PICALM, PIGK, PIGS, PIGT, PIGU, PIP4P1, PITRM1, PKM, PLA2G15, PLBD2, PLD3, PLEC, PLOD1, PLOD2, PLOD3, PLP2, PLRG1, PLS3, PLXNA1, PLXNB2, PMPCA, PMPCB, PNN, PNO1, PNP, PNPT1, PODXL, PODXL2, POFUT1, POFUT2, POFUT4, POGLUT2, POGLUT3, POGZ, POLDIP2, POLDIP3, POLR1A, POLR1B, POLR1C, POLR1E, POLR1G, POLR2B, POLR2C, POLR2L, POLR3A, POLRMT, POM121C, POMK, PON2, POTEE, PPA1, PPA2, PPAN, PPHLN1, PPIA, PPIB, PPIC, PPIE, PPIF, PPIG, PPIH, PPIL1, PPIL3, PPIL4, PPM1G, PPOX, PPP1CA, PPP1CB, PPP1CC, PPP1R10, PPP1R12A, PPP1R7, PPP2CB, PPP2R1A, PPP2R2B, PPP5C, PPT1, PPT2, PPWD1, PQBP1, PRADC1, PRAF2, PRCP, PRDX1, PRDX2, PRDX3, PRDX4, PRDX5, PRDX6, PREP, PREPL, PRIM2, PRKACA, PRKAR1A, PRKAR2A, PRKCSH, PRKDC, PRMT1, PRMT5, PRNP, PROCR, PRORP, PRP4K, PRPF19, PRPF3, PRPF31, PRPF38A, PRPF4, PRPF40A, PRPF6, PRPF8, PRPS1, PRXL2A, PSAP, PSAT1, PSIP1, PSMA1, PSMA2, PSMA3, PSMA4, PSMA6, PSMA7, PSMB1, PSMB2, PSMB6, PSMC1, PSMC2, PSMC3, PSMC4, PSMC5, PSMD1, PSMD11, PSMD13, PSMD14, PSMD2, PSMD3, PSMD6, PSMD7, PSMD8, PSME2, PSPC1, PTBP1, PTBP2, PTBP3, PTCD1, PTCD3, PTDSS1, PTGES2, PTGES3, PTGFRN, PTK7, PTPN1, PTPRF, PTPRK, PTRH1, PTRH2, PUF60, PUM3, PUS1, PVR, PWP1, PWP2, PXDN, PYCR1, PYCR2, PYGL, PZP, QKI, QRSL1, RAB10, RAB11B, RAB13, RAB14, RAB18, RAB1A, RAB1B, RAB21, RAB29, RAB2A, RAB33B, RAB35, RAB3GAP1, RAB4A, RAB5A, RAB5B, RAB5C, RAB7A, RAB8A, RAB8B, RAB9A, RABL3, RAC1, RACGAP1, RACK1, RAD21, RAD50, RAE1, RAI14, RALA, RALY, RALYL, RAN, RANBP1, RANBP2, RANBP6, RANGAP1, RAP1A, RAP1B, RAP1GDS1, RAP2A, RAP2B, RAP2C, RARS1, RARS2, RBBP4, RBBP5, RBBP6, RBM10, RBM12B, RBM14, RBM15, RBM17, RBM19, RBM22, RBM25, RBM26, RBM27, RBM28, RBM3, RBM34, RBM39, RBM4, RBM42, RBM45, RBM5, RBM8A, RBMX, RBMX2, RCC1, RCC2, RCL1, RCN1, RCN2, RDH11, RDH13, RDX, RECQL5, REEP5, REEP6, REPS1, RESF1, REXO2, REXO4, RFC1, RFC2, RFC3, RFC4, RFC5, RFT1, RGPD8, RHOA, RHOG, RHOT2, RIF1, RINT1, RMDN1, RMDN3, RMND1, RNASET2, RNF13, RNF167, RNF2, RNH1, RNMT, RNPS1, RO60, RP2, RPA1, RPF1, RPF2, RPL10, RPL10A, RPL11, RPL12, RPL13, RPL13A, RPL14, RPL15, RPL17, RPL18, RPL18A, RPL19, RPL21, RPL22, RPL23, RPL23A, RPL24, RPL26, RPL27, RPL27A, RPL28, RPL29, RPL3, RPL30, RPL31, RPL32, RPL34, RPL35, RPL35A, RPL36, RPL36AL, RPL37, RPL37A, RPL38, RPL39, RPL4, RPL5, RPL6, RPL7, RPL7A, RPL8, RPL9, RPLP0, RPLP1, RPLP2, RPN1, RPN2, RPP14, RPP25L, RPRD1B, RPRD2, RPS10, RPS11, RPS12, RPS13, RPS14, RPS15, RPS15A, RPS16, RPS17, RPS18, RPS19, RPS2, RPS20, RPS23, RPS24, RPS25, RPS26, RPS27, RPS27A, RPS28, RPS29, RPS3, RPS3A, RPS4X, RPS5, RPS6, RPS7, RPS8, RPS9, RPSA, RRAGB, RRAGC, RRAS2, RRBP1, RRP1, RRP12, RRP15, RRP1B, RRP36, RRP7A, RRP8, RRP9, RRS1, RSF1, RSL1D1, RSL24D1, RTCB, RTN3, RTN4, RTRAF, RUVBL1, RUVBL2, SACM1L, SAE1, SAFB, SAFB2, SAMM50, SAR1A, SAR1B, SARNP, SARS2, SART1, SC5D, SCAF1, SCAF11, SCAF4, SCAMP1, SCAMP2, SCAMP3, SCAMP4, SCARB1, SCARB2, SCCPDH, SCD, SCFD1, SCFD2, SCML2, SCO1, SCO2, SCP2, SCRIB, SDAD1, SDCBP, SDF2, SDF2L1, SDF4, SDHA, SDHB, SDR39U1, SEC11A, SEC13, SEC23A, SEC24A, SEC24B, SEC61A1, SEC61B, SEC61G, SEC62, SEH1L, SEL1L, SELENOI, SELENOK, SENP3, SERBP1, SERPINH1, SET, SF1, SF3A1, SF3A2, SF3A3, SF3B1, SF3B2, SF3B3, SF3B4, SF3B5, SF3B6, SFPQ, SFSWAP, SFXN1, SGF29, SGSH, SHMT2, SHPRH, SIAE, SIGMAR1, SIL1, SIN3A, SKP1, SLC16A1, SLC1A3, SLC1A5, SLC25A1, SLC25A10, SLC25A11, SLC25A12, SLC25A13, SLC25A20, SLC25A22, SLC25A24, SLC25A3, SLC25A4, SLC25A5, SLC25A6, SLC27A4, SLC29A1, SLC2A1, SLC30A1, SLC35F6, SLC38A1, SLC38A2, SLC39A10, SLC39A14, SLC39A6, SLC39A7, SLC3A2, SLC44A1, SLC52A2, SLC75A1, SLC7A1, SLC7A5, SLIRP, SLIT2, SLITRK5, SLTM, SMARCA1, SMARCA4, SMARCA5, SMARCB1, SMARCC1, SMARCC2, SMARCD1, SMARCD2, SMARCE1, SMC1A, SMC1B, SMC2, SMC3, SMC5, SMCHD1, SMPDL3B, SMS, SMU1, SNAP23, SNAP29, SND1, SNRNP200, SNRNP40, SNRNP70, SNRPA, SNRPA1, SNRPB, SNRPB2, SNRPC, SNRPD1, SNRPD2, SNRPD3, SNRPE, SNRPF, SNRPG, SNTB2, SNU13, SNW1, SNX2, SOAT1, SOD1, SOD2, SON, SPCS2, SPCS3, SPEN, SPNS1, SPOUT1, SPPL2A, SPTA1, SPTAN1, SPTBN1, SPTBN2, SRBD1, SRCAP, SREK1, SRM, SRP14, SRP54, SRP68, SRP72, SRP9, SRPRA, SRPRB, SRRM1, SRRM2, SRRT, SRSF1, SRSF10, SRSF11, SRSF2, SRSF3, SRSF4, SRSF5, SRSF6, SRSF7, SRSF9, SSB, SSBP1, SSR1, SSR3, SSR4, SSRP1, ST13, STAG1, STAG2, STAT5A, STAU1, STEEP1, STIM1, STIP1, STK11IP, STK26, STMN1, STOM, STOML2, STRBP, STT3A, STUB1, STX12, STX16, STX17, STX4, STX5, STX7, STX8, STXBP2, STXBP3, SUCLA2, SUCLG1, SUCLG2, SUGP2, SUMF1, SUMF2, SUMO1, SUMO2, SUN2, SUOX, SUPT16H, SUPT5H, SUPT6H, SUPV3L1, SURF4, SURF6, SUSD5, SUV39H1, SUZ12, SYMPK, SYNCRIP, SYNJ2BP, TACO1, TAF1, TAF15, TAF5, TAF6, TAGLN2, TALDO1, TAMM41, TARDBP, TARS1, TARS2, TASOR, TBCE, TBL3, TCERG1, TCOF1, TCP1, TCTN3, TDRKH, TECR, TEFM, TEX10, TFAM, TFB1M, TFB2M, TFCP2, TFIP11, TFRC, THOC1, THOC2, THOC3, THOC5, THOC6, THOP1, THRAP3, TIAL1, TIMCC, TIMELESS, TIMM10, TIMM10B, TIMM17A, TIMM17B, TIMM23, TIMM44, TIMM50, TIMM8A, TIMM9, TIMMDC1, TJP1, TKT, TLN1, TM2D1, TM9SF3, TM9SF4, TMED1, TMED10, TMED2, TMED3, TMED4, TMED5, TMED7, TMED9, TMEM109, TMEM123, TMEM165, TMEM167A, TMEM205, TMEM245, TMEM33, TMEM43, TMEM65, TMEM9, TMF1, TMPO, TMX1, TMX2, TMX3, TNC, TNPO1, TNPO2, TNPO3, TOE1, TOLLIP, TOM1, TOMM20, TOMM22, TOMM40, TOMM70, TOP1, TOP2A, TOP2B, TOPBP1, TOR1A, TOR1AIP1, TOR1AIP2, TOR2A, TOR3A, TOX4, TP53, TP53BP1, TPBG, TPD52L2, TPI1, TPM4, TPP1, TPR, TPT1, TPX2, TRA2A, TRA2B, TRAP1, TRIM27, TRIM28, TRIM4, TRIP11, TRIP12, TRIP13, TRMT1, TRMT10C, TRMT1L, TRMU, TRNT1, TSFM, TSLIG3A, TSN, TSPAN3, TSPAN6, TSPAN7, TSPO, TSPYL1, TSR1, TST, TTC17, TTLL12, TTYH3, TUBA1B, TUBA1C, TUBB, TUBB4B, TUBB8, TWSG1, TXN, TXN2, TXNDC12, TXNDC15, TXNDC16, TXNDC17, TXNDC5, TXNRD2, TYSND1, U2AF2, U2SURP, UBA1, UBAP2L, UBE2G2, UBE2I, UBE2L3, UBE2M, UBE2N, UBE4A, UBL5, UBQLN4, UBTF, UBXN4, UCK2, UFL1, UFSP2, UGGT1, UHRF1, UPF1, UQCC2, UQCR10, UQCRB, UQCRC1, UQCRC2, UQCRFS1, UQCRH, UQCRQ, URB1, URB2, UROD, USO1, USP14, USP39, USP5, USP7, USPL1, UTP14A, UTP15, UTP18, UTP20, UTP25, UTP3, UTP4, UTP6, UTRN, UXS1, VAMP3, VAMP7, VAPA, VAPB, VAT1, VCL, VCP, VDAC1, VDAC2, VDAC3, VIM, VIRMA, VKORC1, VKORC1L1, VMA22, VPS13A, VPS35, VPS45, VRK1, VRK3, WARS1, WDR1, WDR12, WDR18, WDR3, WDR33, WDR36, WDR43, WDR46, WDR5, WDR74, WDR75, WDR82, WIZ, XAB2, XPC, XPNPEP3, XPO1, XPO5, XRCC1, XRCC5, XRCC6, XRN2, YARS2, YBX1, YEATS4, YES1, YIPF5, YLPM1, YME1L1, YTHDC1, YTHDF2, YWHAB, YWHAE, YWHAG, YWHAH, YWHAZ, ZBTB33, ZC3H11A, ZC3H13, ZC3H14, ZC3H18, ZC3H4, ZC3HAV1, ZFR, ZHX2, ZMPSTE24, ZMYM3, ZMYM4, ZNF24, ZNF280C, ZNF281, ZNF326, ZNF384, ZNF512, ZNF638, ZNF644, ZNF768, ZNFX1, ZW10
